Gene lists read by software from the paper's tables and supplementary files (Rummagene). Names were converted to human gene symbols, whatever the organism studied; row order is not kept.

Genes (9): AP3B1, ITK, LYST, PRF1, RAB27A, STX11, STXBP2, UNC13D, XIAP
Column: pone.0159454.s006.xlsx-Sheet1-Unnamed_1
Caption: and 51 non-coding variants (detailed summary of all variants with MAF>0.01 was listed in **S3 Table**)  List of all variants with MAF>0.01.All variants with MAF>0.01 were listed and the related annotative information such as location, functional change and dbSNP number were listed in detail.(XLSX)  Click here for additional data file

Genes (10): AP3B1, ITK, LYST, PRF1, RAB27A, SH2D1A, STX11, STXBP2, UNC13D, XIAP
Column: pone.0159454.s005.xlsx-IAD42861_89_384WellPlateDataShe-Unnamed_7
Caption: for the primers used for genetic variation screening of HLH-related genes are available in **S2 Table**  Primers used for genetic variation screening of HLH-related genes.Ampliseq (version 2.2) platform was used to designed HLH panel primers, which consisted of 3 pools and detailed sequence of each primer was listed below.(XLSX)  Click here for additional data file

Paper: PMC4981359
